Paper: PMC7033542
Source: Rummagene, which extracts columns of genes from supplementary tables. Genes are given as human symbols even where the study used another organism, and not in the table's order.

Column: Table_10.xls-Table_S9-Unnamed_4
Caption: segments at the top 0.5% of Fst value (Fst ≥ 0.420, Figure 4 and **Supplementary Table S10**)  Click here for additional data file
Genes (5): TXNRD2, LETM1, SLC4A7, SEPTIN5, THEM6

Column: Table_5.xls-Table_S5-Unnamed_12
Caption: (683 bp in size, CNVR4071) presented on chromosome 9 ( Supplementary Table S4 and **Table S5**)  Click here for additional data file
Genes (1281): SSMEM1, CLVS2, SI, BTBD17, AKAP7, ARHGEF12, FUT8, PI3, PSTPIP2, DEPTOR, DDHD1, AGL, PAK4, CYB5B, POR, GBP5, DRC8, PROM1, GNA11, RPSA, PITX1, FAM221A, GPR176, RNASEL, DGKE, THSD7A, SDHAF3, DCPS, SRD5A2, RAB28, MRPL22, SPATA6, SPIN1, SETDB2, SLCO1B3, LONP1, UTP4, MIER2, NGEF, CFTR, FEZF2, DCAF17, PTPN12, NLGN1, PLCG1, SORCS3, SPP2, MSRA, APOC3, SLC6A12, EIF2AK3, CSNK1A1, ABHD3, PLIN1, PCDH7, OSBP2, GSTCD, KCNJ12, IDH2, EPB41L4A, SLC71A1, SLC39A11, ARID4B, CNTLN, LPL, CREBL2, PPP1R16B, CUTC, C8A, TRAM2, TUFT1, PDE11A, WDFY1, TMED10, JAKMIP1, COMMD10, ATP2C1, LIPA, PFKP, TOX, KCNK17, ADAMTS3, ZDHHC21, TOR3A, DAPK1, TMEM256, CDH12, GNAO1, HMG20A, IQCC, ERICH1, SLX4IP, PCDHB11, NEK6, RNF44, GNA14, RAB3C, LYZ, ADAM12, RUFY4, FBXL4, SEC22A, PTAR1, CARMIL1, FRYL, CNR1, AFAP1, GARIN1B, CSTF3, STK38L, RSU1, LRFN5, PARG, RFX2, ICA1, TBC1D8, HSF2BP, MAGI3, CAMKMT, EPHA1, EXOC6, TRA2A, CBY1, RGS7, RNF175, ATG10, SUFU, PRKAA2, ITFG1, PTPRC, UNC5B, ZEB1, DDX10, POLR1A, SNX29, SLC41A2, TWIST2, CNTN5, NEMF, PTPRG, RUNX3, RFLNA, UCHL3, NRP2, FKRP, PACSIN2, INTS3, CADPS2, SEC23A, RAP2A, THOC7, DENND4A, CLIP2, SUGCT, UNC13C, ZC3H8, PIP4K2A, PRSS12, LPIN3, FUBP3, C7, IAH1, PLD5, TBC1D4, PLCB1, TOMM20, F13B, ST7L, CCDC91, TDRD3, EIF5A2, PRDM6, SERPINI2, RELN, RGS17, AAR2, PTTG1IP, SVIL, CYLC2, STXBP4, NCAPH, ERAP1, XRN1, EFNA5, AGPAT5, NIBAN1, ADK, RALGPS1, ATF7IP2, PLXNA4, MLH1, CARD11, SPOCK1, VIM, ST3GAL4, NFKB1, KLB, KTN1, THEMIS, FAM78B, ESR1, SLC25A24, CLEC5A, MKLN1, RSL24D1, MRPS28, ME3, NDST1, FAM120A, DGKD, ZBTB49, PRMT2, BAIAP2L2, APLF, RNF220, ITGAD, SIX5, IFRD1, SYT3, FOS, PRR13, OSTF1, ZNF814, UBR5, METTL22, PLOD2, KCND3, GRIK4, SFXN5, CDH19, HECTD2, MAP1LC3A, FAF1, CCDC3, NALF1, PLPP4, ANXA1, JPH3, SOX6, KIFAP3, GOLPH3, CD302, HHIP, KIF15, URI1, ZNF557, IFT57, EML4, SLC2A13, BBS9, ESRP1, HS3ST3A1, CYP2C18, QSOX1, MMS22L, RUNDC3B, LRRIQ3, SYBU, CDK1, SIPA1L2, PNPLA1, LPCAT2, MTPN, PID1, PPP1R3A, PRIMA1, CTSZ, NSG2, B3GAT2, ASPM, UXS1, DDB2, PLA2G4A, SLC25A48, GNAQ, EMILIN2, RBM34, ARMH4, GCLM, COLQ, LNX1, ODR4, VMP1, SEC14L1, UROS, GPC5, C6, DNAJC13, ETV1, ZUP1, SLC35F3, RILPL1, OTUB2, STRN3, CDC42, KCND2, SENP7, CSTB, KIF3B, DCUN1D5, MGAT4C, SLIT3, SPATA7, KSR2, NCDN, UHRF2, TRAPPC11, PHGDH, POU6F2, OGDHL, DGKB, LACTB2, LRRK2, MRTFB, OGDH, ATP6V1C2, TYRP1, CEP43, ACO1, FLVCR1, CDH7, COL17A1, NR5A2, PLEKHG3, RSRC1, MICU1, BMPER, LHFPL3, WDR59, MRPS9, MEGF10, BRI3, GNG7, TECRL, B4GALT6, ZCCHC7, ENKUR, ZDHHC17, AFF4, BIN1, MPZL1, CREBBP, TCAIM, SLC35D2, PACC1, NF1, PSAPL1, RDX, TYR, ITGA5, MRS2, ADGRF5, MERTK, FILIP1, BTBD16, SNX6, ADCY8, BMAL2, CFAP43, CFAP299, ARHGAP10, TMEM242, EPHA3, GRIN2B, CCSER1, CXCL17, ALDH4A1, TMEM67, SLC38A11, SCP2, KLHL29, CTNNA3, ARHGAP27, IGF1R, ABCG1, DRC11, SSRP1, PRKCA, ITLN2, LHFPL6, TTI1, PEX11G, ERBB2, BCL2L1, ACADSB, PROS1, YEATS2, APOH, SLC25A21, NXPH1, HFM1, PPP2R5C, SYS1, BAZ2B, IRF8, CHRM1, ZNF638, FHIT, SMCO4, SPAG9, FOCAD, COL11A1, IARS2, RBM5, HTRA1, SIRPB1, SERPINE2, COL4A1, ACBD5, RGL1, DPP6, GPT2, SOCS2, BIRC5, BCAN, TDO2, OR4D9, MEF2A, DCTN6, POC5, ADAM9, EPC1, MTHFD2L, PTPN13, HSPA2, NKX2-1, TRPS1, MYCBP2, GPR39, ADAM10, FOXA1, SLC38A9, CENPQ, PRKACB, HMCN1, CYFIP1, PRKAR1A, UNC80, TBC1D5, C2CD5, KLHL1, FRMD6, FAM110B, DRAM2, SLC9A9, RBFOX1, BARD1, FANK1, GMPS, SCN5A, SLC25A26, ZNF608, CALM2, CDH9, NSF, VPS37B, LRP4, SLC24A4, PAPOLA, COX10, ODF2L, GALNT13, ZFP36L2, ADAMTS19, TAF8, GLRB, TPRG1, VSTM5, CHD1, CEP57L1, TTC7A, SCIN, SLC10A7, TEX35, EMC2, NMD3, CDS2, CERS6, MMP16, KCTD15, CDC42SE2, CYP3A4, ANO5, ABI2, TLCD3A, DENND1A, GPD1L, COCH, NEUROG2, GPR22, DTWD2, NR3C2, PAK5, CETN3, MSX1, MLEC, PPM1H, INPP4A, CHL1, LAMC1, CD247, SLC2A5, SLC37A2, MPDZ, TUT4, DCN, SEMA3A, KLHL25, FECH, IBTK, MACROD2, ARHGEF40, PHTF2, L2HGDH, NRG3, NUP37, TTC29, MCU, LMBR1, ZC3H15, RASSF2, MBP, ANXA5, CSNK1G1, CDHR2, PKD2, SMAD7, STK3, ZNF326, NKIRAS1, CDH13, ARHGAP29, LDB3, POMT1, KCNG1, SV2B, ZNF800, PLSCR2, GRM8, PDLIM2, CELF4, PLSCR1, ITGBL1, MSI2, GAN, SPRY1, DCTD, TRPC6, LIN54, GPR158, KIRREL3, NDST3, LARGE1, FGF12, TRIM36, DISP1, ADAMTS2, STPG1, GNAS, NTN1, SENP6, KLF5, GOLM1, PATJ, PGAP1, SCFD1, B3GNT5, CAAP1, AIF1L, NEGR1, HIPK3, ENPEP, RPS6, SEZ6, WDR7, ZDHHC3, GTF2H2, TBXAS1, GATB, ATG5, EPHA7, ANTXR2, BIRC6, GINS1, CDK14, CSF2, MVK, DYRK1A, ITM2B, PTPRK, ULBP3, CDCA7L, HS6ST3, MX2, UBLCP1, LOXL1, ZMAT4, MPP7, PIK3CD, GALNT18, MED13L, METTL15, NKX6-1, GADL1, TAF2, NDST4, TNKS, SS18L2, RAB5A, ODAD2, NAA25, ZNF692, TOM1L1, GTF3C1, CTNNB1, IPO11, CHRNA7, N4BP1, TCF7L2, UCHL5, PPARD, ILF3, ANAPC10, LPCAT4, PHACTR3, KCNH2, DCP1B, CDKN2B, LARS2, PTGR3, VCPKMT, PRIM2, CREB5, EML6, RBP3, MTMR3, SRGAP1, MCAM, NUAK2, CDH10, MMRN1, LAMP5, FBXW7, ACTN1, MINDY2, KYNU, RCL1, XPR1, DENND2C, SCMH1, IMPACT, DNM3, ARHGAP15, CAPN1, KIN, ZNF438, EDNRA, LSM7, NR2F2, NEURL1, PRICKLE1, CHD2, CALB2, COL13A1, TMEM131L, OSTN, CCDC82, CALN1, EXO1, PKDCC, SLC12A3, MAPKAP1, PEX14, AFAP1L2, HDHD5, NOS1AP, QRFPR, SCARB1, MYO10, USP2, FBLN1, MBOAT1, B2M, ACSL6, GALNT2, IL27, MELTF, MANEA, ABI1, PLSCR4, PLG, CPNE8, ARFGEF1, DNAJC24, PROX1, LPP, RBM48, RLF, MBD5, GLS, RABGAP1, NXN, CHEK2, GULP1, EPC2, OSBPL11, CTBP2, EML5, TAFA1, NUP160, WDFY4, MED30, KLF13, TRPC4, ANO10, SAAL1, ADD3, RASL12, PLXNA2, TPP1, TULP1, BFAR, DHX15, ME1, IL22RA1, FMNL2, DOCK6, DUSP19, KIR2DS1, KRT79, EHMT1, TPST1, PRKN, GJC1, PUM1, UPK2, CDR2, FZD4, NRXN2, EVC2, JADE1, ARSK, SDCCAG8, GBE1, PDE5A, POSTN, IGFBP1, ERC2, DGAT2, ELF2, SPRYD3, AP2B1, GPC6, CCNK, KIT, EXOC1, GALNTL6, XXYLT1, GDA, GYPA, MTMR9, SUZ12, APBA2, MRPS5, ADARB2, KCNMA1, MICU3, RNF138, SSBP3, RAP1GDS1, GXYLT1, TRIM33, F13A1, FA2H, TRMT1L, FBN2, SRFBP1, VWF, CDH20, AHCYL2, GCLC, WWOX, LYRM1, CNOT2, SMARCAD1, MED27, NRXN1, CYTH4, AGO3, ALDH18A1, FERMT1, LRRCC1, ACSL1, ITGA2, NCAPD3, PDP1, R3HDM2, SGSM3, ABTB3, DAGLA, PGF, PRKCB, FOXN3, NELL2, TEX2, CLEC1A, GTPBP10, HS3ST2, CLDN16, FBXO33, ARMC9, AXIN2, LRRC3B, STXBP5L, HSD17B12, AK8, CYTIP, GRM7, AKT3, PTPN9, CUL2, TTC32, IMPG1, SPDL1, SLC4A4, CREM, DBX2, ANGPT1, NFIA, RAB6B, TMEM63C, AUH, ASAP1, SCN8A, HS3ST5, KMT2E, WDR12, GUCY1A2, MYO6, SLC41A1, ATP6V0A2, RAPGEF2, FAM241A, VAT1L, TWSG1, ELP4, NETO1, SIK2, EOMES, DDR2, CDH18, SPSB4, F2RL3, DIAPH3, SLC45A1, TSC22D2, GABRA5, DPP10, HRC, MAN2A1, UBR4, PMEPA1, FLNB, UBE2E2, ENPP3, ADGB, REG3G, RARS2, MIER3, GHDC, CLXN, SIGLEC15, FUT9, SRBD1, ITGB1, PISD, SATB1, FRMD5, HCN1, RAP1B, PTPRB, TRIM40, RBM47, PDSS1, CSMD3, SPTBN1, TMEM65, FSTL5, VSTM2A, GPM6A, NTRK2, DOCK8, PRKG1, PLCL1, MEMO1, STX19, ATL1, RASGEF1B, WRN, CNTN6, EZR, TBX21, FAM174A, LIMD1, ASB7, KCNH1, CNTN1, TBC1D19, AP1M1, DAPK3, TERF1, TBC1D12, RAPGEF1, TLR3, BEGAIN, PPP2R5A, INSL6, USO1, LUZP2, GFPT2, SLC4A7, ITGB1BP1, HSDL2, MMP15, FER, GRIK1, KCNV1, PAFAH1B1, TLX1, NTRK3, CHMP4C, NDUFS4, PRAME, MTHFD2, KIAA1191, REEP5, YTHDF3, CNIH3, KCNH6, GSDME, CYP26B1, KPNA6, URB1, OLA1, PLEKHA1, STXBP5, EVI2A, HBP1, CLINT1, ZNF609, ADTRP, ANKRD55, SLC25A38, STK39, SLC4A3, FEZF1, PIAS1, ZIM2, ESD, USP15, SYNE2, DAZL, WDR11, PHF20L1, MFN1, RASGEF1C, ARL15, ADGRF1, RALYL, NIPBL, ACYP2, PIK3CB, ARHGEF2, LRRC7, CCDC25, SNX14, FARS2, ARHGEF37, IPO7, SHB, ITGA9, SF3B1, TMEM201, KRT17, SORBS2, TRRAP, ADAMTS20, MAN1A2, LTBP2, CUX2, DPYD, PHF21A, TRIT1, CNTNAP4, PGS1, ASCC3, MAP2K4, MACO1, SNAP91, MNT, FANCL, RASGEF1A, NUMB, NUDCD1, USP42, NDUFA10, TOM1, POLDIP2, KHDRBS3, LARP4B, CRB1, HGD, PHC3, CAMK2D, RASSF4, ADCK1, HCLS1, EDN2, GRIA4, CFAP300, AGMO, MED4, DEUP1, ATF7IP, ROR2, OLFM3, PXDC1, RPS6KC1, WDPCP, TBC1D14, CBR1, DTNBP1, CAMK2G, POU2F1, BLTP3B, PADI1, PITPNM2, KIFC1, PRDM5, HK3, TBCA, TAB1, HACE1, MOB3B, DAB2IP, PPM1K, DNAJC2, CHERP, PPP1R12A, BRMS1L, PCDHA13, HAVCR2, PRORP, UGCG, TMEM63B, GABRG1, PROKR2, TAAR6, SMYD4, CASP4, HIBADH, TTYH2, PRDM1, ARHGAP18, EEPD1, PDHX, YWHAZ, IFT54, STAT4, CDK6, NARF, MNS1, ADCY1, CDK18, MAP2, CYP4A11, MRAP2, PSPC1, SH3BP5, SGK2, SOX5, PRPF18, CHST8, UBTD2, PRKAR2A, CALM1, KDM5A, POMGNT1, CACNA2D1, LEPR, TPK1, CDH5, FARSB, HBS1L, HS6ST1, STX6, HLTF, FOXP2, GNAT1, UCK2, ANO3, PCDH17, GRIK2, WASL, TMEM106B, JCAD, GUCY1A1, OAS2, BUB3, ATF2, CCDC88C, ANPEP, CYSTM1, NHEJ1, DLG5, CAPN5, TMTC1, MCTP1, HNRNPD, MNAT1, FRMD4A, ACTN4, KIF21A, RET, WARS2, ARMC10, NUDCD3, OBSCN, PLPP7, ZFP30, MSR1, SULT1E1, THBS2, LRRC4B, FAM110D, TMEM163, RERG, H1-8, GSK3B, PGM5, BMF, ELMO1, RBPJ, ADAM22, NMUR2, PGPEP1, ZDHHC14, TUB, CAPN7, NUDT3, NBAS, CYP4F2, CTNNA2, SYT10, GRB10, TPD52L1, AP3S2, MTBP, NEK9, NAT10, VPS50, TBX18, TENT2, HERC2, OPA1, BRINP3, TARP, CLASP2, HLF, GBA3, LRRFIP1, UBE2G1, CPB2, TRIO, SRSF6, QKI, ZNF266, ZNF423, DLGAP1, EIF3E, ROBO1, ACSS2, FMO4, COG6, DAPP1, EPHB3, RASA1, PRR5, ZNF205, TANC2, ASZ1, GYPB, MS4A8, CD5L, DYSF, RIOK2, PDZRN4, WNT11, SPESP1, ZWINT, NLRP9, NTN4, TRPC4AP, SIM1, NFKBIA, YTHDC1, OXR1, ADGRL3, SUPT3H, CLASP1, LRRC28, AFG1L, OS9, SMCHD1, AMN1, COA1, PTPN1, NAPG, MAP3K1, KCNH5, SLC4A10, CPQ, MMP20, PSTK, CDH23, DHX37, MGAT4A, PC, E2F3, TANK, ERCC6L2, FERMT2, ENPP2, UPP1, DPP8, ST7, CXCL12, SLC71A2, APC, AHDC1, SKAP2, LRRC1, NPHP1, CYP24A1, RRM1, RBFOX3, DCUN1D1, SIDT1, SBF2, SFMBT2, C2CD2, LHPP, RIPK2, ADGRL2, DPH5, PRMT3, LDLR, TAS2R46, NXPE3, TSPAN13, KCNIP3, CAPRIN1, ASIC2, HDAC2, FHOD3, FBXW8, NUCB2, DIS3L2, LRRC49, PARD6G, TSPAN17, NGFR, SLC35B4, SEMA4D, ARFIP1, NAMPT, TNK2, UEVLD, TENM3, BMP2K, ANKH

Column: Table_11.xls-Table_S9-Unnamed_4
Caption: identified at the top 0.5% of Fst value (Fst ≥ 0.138, Figure 5 and **Supplementary Table S11**)  Click here for additional data file
Genes (8): DYSF, TALDO1, SLC4A3, NOXA1, RUVBL1, PRODH, TOLLIP, COL4A1

Column: Table_8.xls-gene-Table_S8_The_CNVR_overlapping_genes_in_our_study_were_identical_or_overlapped_with_those_reported_in_prevous_papers
Caption: 2015b; Xu et al., 2017; Yang et al., 2017; Mei et al., 2019 ( **Supplementary Table S8**)  Click here for additional data file
Genes (1186): SPATA6, PEX10, HORMAD1, PIGG, IARS2, FASTKD1, PRKAR2A, OSBPL2, B3GAT2, GTPBP10, TAAR6, TPPP, ULK1, RASA1, PRKCA, NUDCD1, RPUSD1, SLC9A9, FHOD3, RPS15, PEMT, NBEAL1, MRPL17, CHCHD6, ACAP2, SPIN1, LTN1, ERO1A, TEKT4, MYO10, BMAL2, SEC22A, MAMDC4, RWDD2A, DOCK7, AFAP1, PATJ, SENP6, SCFD1, SSNA1, COMMD10, SRARP, DGCR6L, TANGO2, ANTKMT, CHID1, TAFA5, CLXN, LYNX1, CNTN1, GRIN2C, IQSEC1, SCMH1, PRIM2, GALNTL6, TECRL, LMF2, AGO2, CPSF1, PHACTR1, TMEM9, RER1, ATF2, PACRG, FHIT, DPP6, DDT, UBE2L3, CLPTM1L, MGLL, FOXH1, GFUS, PADI4, TSSK1B, ARVCF, PRLR, VASN, NUP160, ZNF280A, PTAR1, HOXA5, CCAR1, LHFPL3, KLC1, ZFTRAF1, RALYL, EHMT1, TBC1D12, DPP10, ZNF644, STK39, HSDL2, F7, THOC7, DAP3, EXT2, KIT, CAAP1, CCDC91, CAMKMT, TRAPPC9, PDE4B, ELSPBP1, MPDZ, UCHL5, NPHP1, TSNARE1, ORM1, CCNL2, MTERF4, PLAAT3, BOK, NXPH1, UBE2G1, GRIFIN, DNM3, DGKZ, EIF3B, SCAMP1, EML5, RPS5, DAZAP1, ITGBL1, NHERF1, PNRC2, TSPAN32, IL10RB, ATL1, MDK, PCDH7, MYO6, SLC6A18, DECR2, TSPAN33, HSD17B12, TOP3B, SCLY, ATG4B, PDHX, TMED1, SMYD3, VSTM2A, ZNF800, SREBF1, CTDSPL2, MEGF10, C8A, RSU1, GIMAP7, WDR43, COL4A1, CFAP97, SLIT3, ATP8A2, GABBR1, TXNL4A, NAP1L4, SDHAF3, TAF2, POC1B, CCDC166, COX7A2, RLBP1, NUDT14, H2BC21, TTLL12, AGL, KCNH5, FER, COCH, RIPK2, GID8, MBD5, TDRD3, PCTP, PLD5, SLC25A38, ARHGAP39, CERS1, E4F1, SLC7A5, MAFK, DRC3, GLIS2, THAP4, TRIM64, PLXNB2, LUZP2, ASPG, GBP6, COA1, PPP1CB, ENPP3, ATF7IP2, DLG5, SORCS3, CPNE8, GRIA4, SYNM, SNAP29, NBAS, PRKDC, TRAF1, FAM234A, NTRK2, STXBP4, DGKB, ARID4A, UNC93A, EPHA7, MS4A13, RPL7A, NRP2, THBS2, CDH13, POLR3K, ZNF438, EDF1, HID1, MED15, ATP6V0C, BANP, HLTF, NSG1, CHMP1A, NPRL3, PGP, CADPS2, PLXNA4, DCAF6, HOXA10, PSMD1, ASIC2, SPOCK1, HES5, PRKAR1B, CCDC146, ARHGEF10L, KLHL1, HAGH, LARP4B, RAB40C, JKAMP, EXOC3L4, MXD4, CERT1, VAT1L, KCND3, MZT2B, FAHD1, KPNA6, QRFPR, FRYL, IRF7, EFNA2, NCDN, SLC52A2, PEPD, PNISR, GPR146, GGT5, DYNC1I2, PGPEP1, DNASE1L2, GSDMD, TMEM175, NTRK3, NDUFAF2, FGL2, MED22, CDHR5, PTK2, UBE3C, TPSB2, EHD1, ANAPC10, NDUFS6, CCDC116, GLMN, CDK14, CARMIL1, TLL1, CDH23, NLGN1, PRODH, WFIKKN1, USO1, ATP8B3, TPRN, NUP210, ITGB1, NUP54, FARSB, AZI2, MICU1, OTUB1, CREBBP, TMEM163, CHL1, SLC25A1, CDH15, CEND1, SCAP, HINT3, BUB1B, ARHGEF4, PRKG1, PHF20L1, LRRTM3, GLS, SEMA3A, MXRA8, HBQ1, LPP, LRP4, FADD, PLCB1, CENPQ, ABCG1, GNB1, ZBTB49, RASA3, AGXT, TNNT3, CDC42SE2, NPHP3, ADK, ATP9B, CD1D, DFFB, MRM2, SLC27A5, CBR1, GABRG1, CERS6, PPARA, PPAN, FGFRL1, EML6, LCORL, ERC2, CAMK2D, URI1, NOL4, PSMG3, LRRC24, NME3, METTL15, RASSF4, SERPIND1, ZNF74, TUBGCP3, SLC25A21, GNG13, SCN2A, MIOX, TSR3, PPP1R7, DIAPH3, TPP1, GRM7, TMEM43, SERPINE2, SLC41A2, NSF, CEBPG, PC, ZMAT4, FAM221A, STXBP5L, GBP5, IGF2, BIRC6, GAK, EIF5A2, LY6H, KCNH2, GSTT1, FARS2, EML4, CAMLG, PRKACB, SLC66A2, CALN1, EIF3G, TENM3, USP45, EGFL7, HS3ST5, PRAME, RAP2A, TNFRSF4, LFNG, QSOX1, DDX10, PAFAH1B1, RCC2, BIVM, HBM, RHBDF1, WDR24, ARID4B, EXOC6, ADAMTSL2, KRT17, SPSB3, PTPRC, ARHGEF16, FAR2, MTPN, WDR11, EMC2, RPS6KA2, TOMM20, MTMR7, BRAT1, PDCD1, ME3, AHCYL2, AMN1, RNF175, GGT1, CD151, CTNNA2, SPATA4, PHF19, KLHL22, PANX2, HMCN1, ZNRF2, TMEM63B, LPCAT1, NDUFA10, TOPBP1, RNASEL, DNAJC2, GBA3, STK24, UPB1, AP1M1, RCL1, B4GALT6, DYSF, MSR1, GSK3A, SCAMP4, CDC5L, CCDC183, MDH2, CDH7, RPL13, ELAC2, STK25, LRFN5, CDC45, PUF60, CPTP, BAIAP2L2, BRD9, GUCY1A2, UNC13C, LRRIQ1, UNK, TMEM117, MIF, ADAM22, DYNLT2, OLFM1, RBFOX1, FAM110B, FSTL5, DNAJC24, LHPP, SARDH, C8G, NTM, FOCAD, NDOR1, CHD1, EIF3E, GNPTG, LEPR, RGS7, NME4, ADD1, ADGRA1, PLA2G4A, TMEM106B, CLCN7, LRRK1, EEF1D, CBS, MED13L, ALPL, GALNT18, HBP1, HGFAC, SLC4A7, ST3GAL4, TAS2R46, ECHDC3, COPS9, RAB3C, SUPT3H, MMRN1, TANK, ME1, C1QTNF9, ERGIC2, SIRPB1, CDH18, COMMD5, MERTK, CLEC5A, TNFAIP2, CNOT9, ABCA3, ARFIP1, HAUS3, ISY1, SPIRE2, CEP43, MKLN1, WDPCP, GABRD, TRIM40, ELFN1, CDC16, RUVBL1, LRRC4B, ARHGAP15, NELL2, LRRC7, DAPK1, TNFRSF19, TNKS, DTYMK, TAFA1, UBE2I, CTSS, GNAS, PPIG, DENND1A, GRB10, MAD1L1, GRIA2, CSPP1, SNX25, DEFB1, NCAPG2, ECSIT, U2AF1, FAAP20, TBC1D5, NRG3, HOXA9, ING5, CAPN5, MGAT4A, ADGRF1, RASGEF1C, ANKRD27, FANCC, RHOT2, SLC25A16, YDJC, USP6NL, KCNQ1, KIN, PLAA, EFCC1, ADSS1, SSU72, FGFR3, MED30, LARGE1, ADGB, PDE5A, DRC8, TSPAN4, RNF216, RPLP2, DNM2, SLC10A7, BAZ2B, ATG2A, IFITM1, UBR2, LNX1, UNCX, UCHL3, DPYD, CMC1, SUGCT, APOL3, ATG5, DRG2, TMEM278, FRMD6, LRPAP1, CD163L1, CABCOCO1, TPD52L1, NR3C2, COL11A1, GOLM2, AGPAT2, OTOP3, PTBP2, PPP1R42, GTF2H2, LUC7L, SNRPD3, CHRM4, MTBP, USP33, COMT, FRMD5, VWA1, INPP5E, MAN1A2, SCO2, ZCCHC9, CCNF, RECQL4, EDNRA, MSH2, SLC9A3, MTA1, TUBB2B, GPR37L1, MAP4K3, KSR2, DRC11, MTHFD2L, AMBRA1, SPG7, NALF1, DDR2, ZNF609, PLCL1, TRPC4, PGM3, HAGHL, PTTG1IP, NRBP2, HSF1, MED9, MAPK12, GET4, SUFU, GBP4, RERG, TSPO, GUCD1, COL18A1, PLSCR1, CTBS, SNX29, SUSD2, ITLN2, TTLL1, COL27A1, NCAPH2, CNTNAP4, NFATC1, SEC24A, STUB1, RARS2, ESPNL, MEF2A, NHERF2, CYP17A1, IL12RB2, RASD1, HS3ST2, PTPN9, SENP7, ODF2L, TBC1D19, SFMBT2, ZNF444, MACROD2, WWOX, LSP1, PTGDS, MROH1, TMEM204, CACNA2D1, PRDM1, SLC24A4, NDST4, PGAP6, CDC42, SLC22A1, PPP1R16A, MAN2A1, SIK2, ITFG1, MRPL28, MAPK1, CALCRL, IFT74, PAG1, SLC10A6, RASSF7, SLC39A4, GYPB, NAMPT, ADAM12, CHST12, SEMA4D, POU6F2, PPIL2, ACAD9, ABO, KCNMA1, AUH, DDX17, SERPINB10, MYCBP2, GNB1L, SLC38A12, CTNNA3, MTMR3, CRELD2, PTPN7, KCND2, HNF4G, SLC35F3, HCN1, TMEM65, MTHFSD, MSLN, XRCC3, SLC71A2, PCDHGA8, MNS1, GMDS, POLR2L, ADAMTS19, OLA1, TEX14, SORBS2, COX19, CREB5, AIF1L, NF1, MAP2, CIMAP1B, ATAD3A, KCTD5, GALNT13, RANBP1, GBE1, OLFM3, GID4, TMEM184A, UBLCP1, RSPH14, SLC25A22, PDZRN4, ALDOC, AP3B1, FGF12, BRI3, ACTB, CFH, NUB1, KIF17, GRM8, UBTD2, RET, KIFC2, UBR5, PHTF2, IRX4, TRRAP, CRAMP1, PIGS, CLIC3, TTYH2, GPT, ZNF638, SLC39A1, CDK13, IFITM3, GIGYF1, GNA14, GCK, FMNL2, MGRN1, SLC35B4, LRRCC1, MICALL2, DDHD1, KIRREL3, FUT7, TOM1L2, TSPAN13, NEGR1, RPTOR, LZTR1, SPAG5, MAPK15, CARD9, ATP13A2, RGS17, CABP5, CHTF18, CLDN5, MBP, LMF1, ERMARD, IGFALS, RAP1GDS1, SLC7A4, LY6E, NTHL1, SLC2A11, CHAMP1, CYP4A11, SUZ12, BRD3, NADSYN1, SURF4, TBC1D8, TBC1D22A, THEMIS, AMDHD2, HS6ST3, SDF4, AURKAIP1, DVL1, ASH1L, MMP16, CYP2E1, METTL26, SDF2L1, ZCCHC7, GRIN2B, YPEL1, SLC75A1, HSFY2, SOX6, E2F3, DGAT1, OXR1, SYT10, GRIK2, GPC6, WRN, CRB1, ASB3, LRRC61, NAALAD2, CCSER1, ANKRD65, IER5L, PRMT3, ADAMTS3, PANK4, ISG15, HRAS, CSNK1G2, PCDHGB4, GSTT2, A1BG, REXO1, SURF6, IGF1R, TRPC6, ZFAND2A, TUBGCP2, DISP1, PCDHGA2, ROBO1, CDKL1, NR1D1, PCDH17, ROR2, GSTT4, AXIN1, OTOP2, KIF21A, ZNF280B, MRAP2, PDE6B, YIPF2, GPM6A, ICAM5, VPREB1, RAB37, OPCML, PNPLA2, ENTPD8, ARHGEF12, ACSF3, PTPN13, SPON2, DENND4A, NPY1R, ATAD2B, LIPA, PANK3, GPC5, TONSL, MOB2, ELP4, CACNA1B, TTLL2, RELN, ASCC3, ABHD17A, SPATA22, NOP14, D2HGDH, SLC22A31, ADAP1, GALNT2, SI, LRRFIP1, FAM174A, TPK1, F10, PIGL, SFXN5, ERAP1, EFCAB7, PIDD1, RAPGEF2, SOX5, LRRC14, RDX, NOS2, LHFPL6, LY6D, NMD3, RNPS1, SLC3A1, VPS50, SBF2, OSBP2, DBH, UBE2J2, TMEM242, ZNF423, ALX4, ATPAF2, RILPL1, CPT1A, METRN, ARHGEF37, SCRT1, OR4D9, SPECC1L, PTPRG, ARMC9, FANK1, ADAMTS2, LRFN4, DCUN1D5, NPDC1, PACSIN2, ECT2, CDH12, PI4KA, BBS9, STXBP5, MCU, TANC2, MLST8, RSRC1, TRMT11, CASP4, EXOC1, GLRB, CLINT1, SSBP2, GPA33, AIFM3, ADAMTS20, MAGI3, GPR176, MAPK8IP3, TARP, UPK2, ACADSB, CA5A, ABTB1, SYNE2, MRPL20, NTN3, SLC17A9, SNRNP25, MAPK11, MLH1, DAB2IP, ITM2B, MSI2, SNX8, TBC1D4, RCE1, MCAT, ADARB2, ARFGEF1, HIC2, SWAP70, SNAP91, PCDHA13, ACOX3, BCL2L1, PTPRK, ADCK5, ARHGDIG, GPD1L, FSCN1, RGS11, MRPL23, TUBA3E, FANCI, CFAP299, ADGRL2, NRXN1, PHPT1, SRBD1, PHRF1, LYRM1, P2RY11, FEZF1, BRINP3, MMS22L, TMEM80, COQ3, CRIP2, AKT1, DPYSL4, SLC33A2, ENTPD2, FRMD4A, TNNI2, TNFRSF18, TENT4A, SMCHD1, NDUFS7, ATG7, RBFOX3, SLC2A13, FBXW5, CLASP1, KRTCAP2, STIL, NAT9, ZC2HC1A, AFF4, TMTC1, ADTRP, INSIG1, PTPN12, SIDT1, ATG13, NACC2, ZFYVE21, SV2B, PPP2R2B, TUBB4B, KIFAP3, PWWP2B, TACC3, RAVER1, H3-3B, TMC6, MVK, UBA5, ASCL2, UBALD1, ATXN10, PGM5, STRN3, THAP7, ASB5, GRINA, TRIM5, EXOC2, SELENOO, SNX24, CDH10, DGKQ, EEFSEC, MBD3, LRRC19, PLCL2, IGLL1, ALDH4A1, MPC2, CD99, PRPF39, SYT3, OTOS, ADGRL3, NOXA1, ACAP3, DMC1, SLC19A1, STX19, SMPD4, IL34, ALKBH5, SGSM3, MSRA, TXNRD2, PRKN, GPR158, EPHA3, RABL6, TALDO1, ASAP1, SIVA1, DGCR2, ADM2, ATP2C1, CYSRT1, FAM163B, SATB1, H2AC11, KIF15, BRD7, GRIK4, ARMC10, INTS1, OSTN, SNX14, TMEM240, CPQ, GYPA, OPA1, MMEL1, SPDYA, EXO1, MOB3B, ENPP2, DGCR8, PDGFA, DIS3L2, ZIM2, GNAQ, NOS1AP, SEC61A1, VIRMA, SERBP1, FUT8, CLCN3, GRAMD4, ULBP3, ERO1B, B2M, TXNL1, USP37, VSTM5, MRPS34, ANGPT1, NUBP2, ADCY1, GAMT, SNX2, TBC1D24, BARD1, LRRC49, LHX3, GADL1, DUSP2, CNTN5, HDAC10, P2RY6, CETN3, PPP1R12A, TERT, PDIA2, BMP2K, R3HDM2, SYCE1, HS6ST1, ARL15, PMPCA, AKT3, AGMO
